Gene lists read by software from the paper's tables and supplementary files (Rummagene). Names were converted to human gene symbols, whatever the organism studied; row order is not kept.

Genes (27): A2M, B2M, EEF1A1, FN1, HSP90AB1, MGP, RPL17, RPL21, RPL24, RPL34, RPL4, RPL5, RPL9, RPLP1, RPS12, RPS13, RPS25, RPS27A, RPS3A, RPS6, RPS7, RPSA, S100A11, SAT1, SPARCL1, TPT1, TXNIP
Column: fcell-08-00831.nxml--Gene_name
Caption: whose codon composition is similar to SARS-CoV-2 (CCorr > 0.25); these are listed in **Table 1**  Set of most expressed genes in lung (GTEx) and positive correlation with virus codon usageRPS3ARPL5RPL9SPARCL1EEF1A1RPS12RPL17TPT1RPL21RPS6RPL34RPS13RPL4RPS27ARPSASAT1A2MTXNIPRPS25FN1RPL24RPLP1RPS7HSP90AB1B2MS100A11MGP

Paper: PMC7468442
